Paper: PMC5871547
Gene lists read by software from the paper's tables and supplementary files (Rummagene). Names were converted to human gene symbols, whatever the organism studied; row order is not kept.

Column: v1.xml-Table_1-Level_of_Injury
Genes (5): C3 C4A C5 C6 C7
